Paper: PMC6021122
Source: Rummagene, which extracts columns of genes from supplementary tables. Genes are given as human symbols even where the study used another organism, and not in the table's order.

Column: v1.xml-TABLE_1-Factor_1
Genes (20): SH2D1B EPO TNF RHOJ CDH13 FGFBP2 CD3D CX3CR1 IL10 CLEC4C IL2 RPS6 KLRF1 B3GAT1 FOXP3 IL17A IFNA1 IL21 IFNG TGFB1

Column: v1.xml-TABLE_1-Unnamed_3
Genes (20): CD69 FCGR3A CD4 CD74 IFNG PSMB10 CCL5 TBX21 ITGAX CD68 GNLY CXCL11 KLRB1 GZMB FOXP3 ICOS CD3D CCR5 PDCD1 CD8A

Column: v1.xml-TABLE_1-Unnamed_6
Genes (19): PECAM1 PLAT KLRF1 ACKR1 SOX7 MALL VWF KLF4 SELE CAV1 THBD CX3CR1 RPS6KB1 CDH5 TEK PALMD ROBO4 RHOJ CD34

Column: v1.xml-TABLE_4-Predictor
Genes (15): RHOJ FOXP3 IL17A CDH13 TNF FGFBP2 RSPH6A CX3CR1 IFNA1 TGFB1 IL10 IL21 IFNG EPO IL2

Column: v1.xml-TABLE_4-vs_Predictor
Genes (14): TNF TGFB1 IL10 IFNG EPO IL17A RSPH6A IL2 IL21 FGFBP2 FOXP3 IFNA1 RHOJ CDH13
